Paper: PMC11143236 (part 2 of 2)
Gene lists read by software from the paper's tables and supplementary files (Rummagene). Names were converted to human gene symbols, whatever the organism studied; row order is not kept.

Column: 41467_2024_49105_MOESM6_ESM.xlsx-C474S__Vector-Gene
Genes (1393): STRAP, NUP155, KLHL12, SH3BGRL2, NDUFAF4, TFB1M, PFKP, RPL10A, ARPC4, NOP2, TRIP12, UBE2L3, DDX39B, FXR1, HNRNPU, CDC27, TARDBP, MAPK1, NCBP3, NOP16, PDCD6IP, ARHGEF11, DOCK7, BBX, ATAD1, HSPA5, EIF1, TFAM, MBNL1, ZBTB39, TRMT112, DRG1, RPL37A, RPS11, MKRN2, MRPS7, IDH3A, FAM168A, CRNKL1, SARS1, STOML2, PLK1, RAI14, COXFA4, SRP68, ZKSCAN3, PPIH, NOSIP, MRPL4, UPF3B, FUBP1, STK4, MRPL10, YWHAQ, XRCC6, HOMER1, H4C1, RPA3, NDUFA13, EIF3L, GPBP1L1, SLC25A12, ACTBL2, TRIP6, ACP1, DNAJA3, CKMT1A, GRWD1, ATP6AP2, MRPS25, EXOSC8, TRIP13, CHD1L, HACD3, SLC25A1, MRPL28, U2AF2, MCU, EIF4H, MARS1, OTUB1, ATP5F1C, FAM120A, PSMD11, PRSS3, CLPX, MTREX, MTHFD1, PPIL1, UMPS, CCT7, SRBD1, SIN3A, NOC2L, TIMM50, NEXN, RAVER1, EXOSC6, SVIL, CNOT1, H2AX, CSNK2A3, PHGDH, DIS3, KIF1C, PRMT3, SECISBP2L, UBA52, MYL6B, MPRIP, TOMM22, VPS51, RPL23, HNRNPH1, PRDX3, MKRN1, PRIM2, ATP6V0D2, KIF23, CASS4, RNH1, PRPH, WDR43, RPL13, PEF1, MCCC2, G3BP1, SAP18, H1-0, ATP5PD, PPP2R1A, RBM3, TSLIG3A, PRPF40A, SLC25A5, PRKDC, RFC2, HNRNPLL, BCCIP, HNRNPR, POLR3B, ZCCHC8, TSLIG3B, RBM27, TRIM25, NONO, SNW1, PAN3, OTUD4, UTP14A, DNAJA1, ERLIN2, MAP7D1, EIF1AX, FSBP, AIMP1, SURF4, DDX39A, EXOSC7, AURKB, PDLIM1, NIPSNAP1, MSH6, DCTPP1, HNRNPL, MAPK1IP1L, CAPN2, HNRNPA3, CAPRIN1, SRSF1, WDR1, EEF1D, ATAD3A, MRPS21, ERICH3, TOMM34, LAMTOR4, GATAD2B, DDX52, L2HGDH, EARS2, SLTM, ZNF593, RARS1, AP1S1, PRDX2, TASOR, RPA2, KRR1, RECQL, RPL5, RPL3, SUPT16H, HBA1, DNAH8, ACADM, ZNF622, TMPO, PRMT5, IQGAP1, RPL14, AIF1L, CCT2, WDHD1, NEFM, H3C15, ZC3HAV1L, CAPZA1, MAIP1, RPS16, TIMP3, NEBL, CARS1, ARPC1A, C4A, RPS28, MSH2, CHD1, RBM7, MPC2, EBNA1BP2, ITCH, RPS13, PRCC, CRIP2, MPHOSPH6, ZNF346, EIF6, PWP1, APOBEC3B, SARS2, CSDE1, NEFL, HRG, PDHB, ATP1A1, MRTO4, USP39, RPS3A, TFG, CPSF6, NSUN2, NDUFA10, MRPL49, TUBB6, RC3H1, HNRNPA1, NPM3, MRPS11, ZC3H15, RPS19, IMPDH2, FLII, ARL1, TMEM33, SMARCA5, TOP2B, RPS29, ZYX, RFC5, ACAT1, ATXN2L, PRPF19, DDX55, RRP1B, RPS10, SMC2, HNRNPA0, NCLN, TOP3B, IGF2BP3, XTBD1, NUDT21, HUWE1, ZNF281, RPL32, SGPL1, MCM5, PGAM5, AGO1, GSTP1, CNP, MRPS18B, UQCRC1, DHX38, CALD1, MRPL23, P4HB, RFC1, U2SURP, GRB2, RCC2, OPTN, POLR3A, KARS1, XRN2, COPZ1, ZC3H4, FAM168B, FXR2, CSTF1, TOE1, CCT8, SRSF7, NOP58, MTPN, RPL27, EIF4G3, TRMT10C, NDUFA5, PSMA5, NCAPG, GTF3C1, NKAP, RPL4, RPN1, KHDRBS1, TUFM, PHC2, DERL1, PKM, LARS1, RBMS1, MYL6, DDX24, MYO18A, POLDIP3, CTPS1, MKI67, MAGOHB, RPS9, HDAC1, PLEC, LARP7, EIF4A3, CFL2, ELAVL1, DHX30, IPO9, CLINT1, TNPO3, PFKM, EFTUD2, RPL18, EXOSC2, PPP1R9A, LSM2, RSL1D1, PGM3, DHX36, VBP1, RAB1B, HNRNPF, WDR26, CCT3, TNRC6A, PTCD3, MYO6, BAG2, RAN, SRSF4, PCBP2, RPL22, RPN2, TOP1, SNRPD1, ASS1, NUP133, GNL3L, CCDC12, PRKAR2A, RPS7, CKB, NDUFA9, YY1, PDLIM7, NDUFA6, PSMB1, RBM12B, C3, ZC3HAV1, PCNA, PRMT1, RNPS1, SAFB2, RPS14, NCOA5, DDX28, SLC25A11, H2AC14, YTHDF1, GTF3C3, ZNF326, CYC1, ARF4, TAF6L, LASP1, PDS5B, ADAMTS1, FAM184B, USP54, CASC3, SPTAN1, RBM4B, LAS1L, SEC16A, IARS1, CDC37, CSNK1A1L, RPL13A, DDOST, BUB3, PRPF4, EFHD2, SEH1L, RCN2, YWHAZ, RPS15, RNGTT, SPECC1L, GTF2E2, NDUFV2, PRDX5, RAMAC, CNOT9, ATG13, MRPL13, EIF3I, TUBB4A, GMNN, EIF3K, LYAR, NSUN5, CKAP2, RBM39, RSL24D1, NDUFA8, RBM4, YTHDF2, VDAC1, SNRPD3, RRS1, MRPL12, DDX50, HP1BP3, DGKQ, PSMC5, ATP6V0D1, ARPC5L, DDX54, KIF5B, SRP9, ZNF318, GLYR1, ORC2, BAZ1A, DDX18, SEC23A, PAICS, TRIM26, RPS27, RARS2, SPATS2, AAMP, HNRNPUL2, YME1L1, TPX2, RPL35A, SLC25A4, PRC1, EXOSC10, PIK3R4, IPO5, LMO7, POP1, GSPT1, DDX17, PRPF6, RPS21, BAG4, RPL17, SYMPK, PPP1R10, MYEF2, C8orf33, DNAJA2, CHERP, RIF1, PAK1IP1, MRPS27, PPP1R13L, WDR33, NUP188, SF3B2, YBX3, IGF2BP2, PDZD11, PSMC6, CAD, GSPT2, EDC4, ARHGEF2, MCRIP1, EXOSC4, ATP5F1A, HNRNPUL1, NDUFS3, MRPS31, SURF2, HNRNPM, H1-2, GPATCH11, AFG3L2, TEX10, ARPC1B, HSPA1B, TAF15, EXOSC5, ZNRD2, PPAN, RUVBL1, PRDX1, AASDHPPT, RRP15, SPTBN2, PDCD2L, ATP5MK, EFHD1, MRPS26, RPS23, STRBP, DCTN2, RALY, ACTN1, CGN, NPM1, HNRNPDL, MBD3, CIRBP, DDX1, GAPDH, DAP3, OLA1, MRPL14, U2AF1, MRPL57, PFKL, HPRT1, FLNA, AIMP2, DDX27, GARS1, RPS25, GNAI1, PHF5A, OTX1, ANXA2, MYO1D, PSMC4, PLRG1, GNPDA2, RPL27A, H2AZ2, SSR3, RPL29, LSM8, PCBP1, YWHAE, ADSL, CNOT3, CPSF3, LUC7L2, NDUFS7, UQCRC2, FLNB, LDHB, NTPCR, POLR2E, EXOSC1, PSMD10, EIF3B, CDK1, PATZ1, LMNA, DHX37, LARP1, ABCD3, CCDC9, MCM7, SEC61G, CDC42EP1, RTCA, LSM3, PAWR, CWC15, RPL31, NAT10, ARID1B, EIF4G1, RPS5, POTEE, MPHOSPH10, SON, DCP1A, PPP1R12A, FBXO22, TIMM23B, CDC42, DCD, CCAR2, MT-CO2, PPIA, RRBP1, MATR3, ITPR3, MRPS18C, PPP1CA, KPNA6, PAN2, EXOSC9, FMR1, YBX1, EIF3A, RPL6, OAT, DHX40, RFC4, USP10, EIF3E, HLTF, NKRF, SSBP1, ACLY, UQCRFS1, MRPS23, TDO2, PRPF31, TUBB4B, TRIM4, RPS6, ACTR3, UTS2, NUP214, AP2A2, ALDH3A2, SRSF9, ARCN1, APOC3, IMMT, TP53BP1, AP3D1, TRAP1, TEFM, UBA1, RPLP0, COPG2, LAMB1, EIF4A1, ALKBH5, SF3B4, ACTR2, SKP1, NMNAT1, MCRIP2, RPL8, LIMD2, ORC5, LPCAT1, ATAD3B, ZFR, ABCF1, AATF, CDC40, SMG7, ARPC2, RRP12, PMPCB, SNRPA1, PRRC2A, SLC25A3, STAU1, GAN, CSTB, AMOTL1, SNRPN, PUM2, CPSF7, MYL12A, ATXN2, THOC2, LTV1, RUVBL2, SERBP1, RPL10, FHL1, SFXN1, RPA1, SNRPC, DSTN, RBMXL1, MGST3, RPL38, EEF1A2, HADHA, AKAP8L, ZC3H14, EIF3M, FEN1, MYH6, PRKRA, DLGAP5, PEX5, PLS3, RPS8, PCMT1, NACA, RNF138, NUCLEOLIN, ZBTB2, STT3A, ATP5MF, NES, RPL19, LRRFIP2, TIMM44, PSPC1, PTPMT1, MRPS30, GNB4, SMU1, TWF2, LUC7L3, POLR1C, CPSF2, RCC1, DDX3X, MRPS14, TJP2, PRRC2C, SRPK1, QKI, ITPRID2, CALM3, STUB1, DLAT, NUP205, PIN1, MRPL37, ATP6V0A1, RPL30, RPS3, MRPS34, CDIPT, RPS18, PRPF3, DNTTIP2, SAFB, PRPSAP1, RBM22, GCDH, POLR2C, NDUFB4, RPS27L, NFX1, CEBPZ, XRCC5, MRPS17, SLIRP, HBB, ELOC, EIF2S2, RPLP2, HEATR3, SLC25A10, SFPQ, CFL1, RBM45, GTPBP1, SF1, TK1, LRRC47, CRKL, DDX19A, ZCCHC3, LSM12, ACTG1, NOL6, STON2, SRRT, TAGLN2, HSPA6, YTHDF3, PRRC2B, CPNE3, DDX5, LRPPRC, SLC12A2, HNRNPH3, SNRNP200, CNBP, API5, GFPT1, HSPA9, HSP90AA1, PYGL, TSLIG2, UACA, FARSB, SYNCRIP, PPP2CA, HNRNPA2B1, RPL26, CENPF, BRIX1, SSR4, RAP1A, CSNK1D, TPM1, ATP5PB, AGO2, DRG2, MRPL21, XPNPEP3, NME1, DNAJC9, TMOD2, MAGEB2, RNF114, NOB1, RBM26, DAZAP1, PABPN1, PNN, UHRF1, HSPA8, EEF2, LIMA1, ACTR1A, EDC3, MRPL47, RBBP7, PHB2, ARPC3, MRPS5, COA7, COPB1, BCAS2, RPL35, BANF1, PON1, NAA50, NSMCE2, GEMIN4, CDK12, HSD17B12, SP7, CPSF4, EPRS1, VIRMA, CBX1, PATJ, DBN1, RTCB, MRPL58, ATG4B, CAPZB, NDUFS2, YLPM1, RBMX, DHX9, SMC4, DHX29, HEATR1, CAPZA2, GCN1, ECHDC1, FYTTD1, NOL10, TDRD3, NOP14, RBM17, KIFC1, RPS20, EPPK1, AGK, TIAL1, TARS1, GART, NUP93, RPS15A, SNRPG, DOK6, SEC13, SMARCA2, DYNC1H1, LMNB1, FERMT2, UPF1, SEC22B, NCAPD2, GIGYF2, PDIA6, CCT6A, PNP, TPM4, HMCES, SLC1A5, PKP3, GPBP1, NDUFV1, SRSF3, MRPL16, CPEB4, HNRNPH2, SMN1, KIF2C, TUBB2B, TRAF4, SNRPF, UPF2, PSMC3, DKC1, CCNT1, RFC3, MRPL9, AP2M1, CDK2, CTTN, CDC20, RPL23A, TDP1, KPNA2, NOC4L, EIF2S3, SAMD4B, RPL18A, EWSR1, MRPL33, IDH3B, VIM, PSMF1, TBL1Y, SCRIB, YTHDC2, DHX57, AHSA1, DHRS7B, SCAF8, KRI1, TUBB3, AP3B1, DNAJB6, EIF3G, DSG2, ZNF384, PKP2, ZNF207, TMA16, TRIM56, TECR, ABCF2, ERH, HDLBP, NAMPT, PES1, LSM14B, ABLIM1, COPG1, CNOT12, SPECC1, CTSB, MCM3, PELO, ZNF638, PABPC1, BAZ1B, RPS12, APOBEC3C, STT3B, GADD45GIP1, ATP6V1D, MRPL44, KPNB1, FBLL1, RPL7, NOP56, PAIP1, LARP4, KIF2A, HSD17B10, METTL13, PYCR2, UBAP2L, XPO1, ARHGDIA, SRM, JUP, SRPRB, MRPS28, TES, NUP62, RBM14, AP1M1, ATP5F1B, TMOD1, LRRC40, ZNF157, SART1, MYO1E, NHP2, PLAT, TOMM40, WDR77, NUDT16L1, NAA10, PKP4, ASNS, DCAF7, PIP, GNL3, VPS35, GRSF1, TTN, HDDC2, ZIC2, RPS24, DDX41, CLNS1A, SF3B6, NPEPPS, SPTBN1, ALYREF, DUSP11, MRPL50, EIF5A, DSP, ACTL6A, NT5DC2, ARPC5, SMC1A, CSE1L, KRT18, PSMD8, RAE1, WDR75, SRP72, AURKA, CSRP2, AHCY, RANBP1, PRPS1, SLC25A32, FAF2, SRP19, FAM120B, COPA, TPM2, CNN2, DYNLT1, CHD4, CD2BP2, RBM25, LHX4, SLC25A17, SF3B3, GATA6, IDH2, SLC25A6, SMNDC1, TUBA1B, ATP5PO, STK3, MRPS22, DAD1, PYGB, PHB1, EIF2AK2, FUS, KIAA1614, EIF3F, HNRNPAB, PARP1, EIF4G2, BUD31, ALDH1B1, FARSA, PPP2R2A, BOLA2, RNMT, SAV1, WDR12, PALS1, GYS1, HSP90AB1, RPL28, NIFK, SNRPA, CHD2, PURA, SNRPD2, ELAC2, SDHB, DBR1, TCP1, HNRNPD, CKAP5, UBAP2, EIF4E, VDAC2, VARS1, MTCH1, RBBP6, TUBB2A, ZNF106, CNN3, LSM14A, MCM4, RPS4X, MRPS15, CAND1, ZNF512, BAIAP2, CPSF1, ACTN4, SLC3A2, FTSJ3, ELP1, PPP1CB, PDCD11, EIF2B4, TMED5, BCLAF1, RPLP1, HSDL2, SNU13, RAB6B, AIFM1, NDUFB10, RBBP4, ILF2, MRI1, DNAJB1, LARP4B, DPM1, RPP30, FIP1L1, GSN, RNF2, ATP5ME, C1orf35, VAPB, RCN1, MFAP1, CORO1C, EMG1, SHMT1, NAA15, RAMACL, DZIP3, ZC3H11A, DIMT1, MEAF6, HSPD1, GTPBP4, H2BC13, LUZP1, C1QBP, KHDRBS3, COPE, NMD3, NSA2, SF3B1, CHTOP, KPNA1, NAP1L1, CCT5, GMPS, TARS2, SNX9, SIPA1L1, EEF1E1, RPL24, RPL15, CAPN1, GLB1, MMP16, MYBBP1A, MRPL41, RBM6, SDHA, USP7, KHSRP, THRAP3, MOV10, PHF6, DDX21, FKBP5, CLTC, YWHAB, LONP1, RPL9, SRP14, HELZ, IMPDH1, H2BC26, SRSF10, NOC3L, LBR, ILF3, RACK1, TWF1, RPS2, ADNP, ZNF703, CMAS, FASN, MRPS9, RO60, NDUFS5, RPL12, NIP7, DNAJB11, CTSA, SERPINH1, EIF2S1, PSMD12, RPL34, C5, NDE1, STAT1, KPNA3, EEF1B2, MYO1C, RPSA, PPHLN1, RPL11, HSD17B4, ZW10, EEF1G, COIL, EIF4ENIF1, WDR82, TMOD3, WDR37, APOBEC3F, TJP1, TCF20, MOCS2, BCAP31, SCYL1, DARS1, TUBA1C, ACTA1, ARF1, HNRNPK, ALG1, SNRPE, PUM1, G3BP2, PRDX4, DDX47, PPP1R9B, RAB3GAP2, NXF1, POLE4, EIF3C, YTHDC1, LSG1, ATP2A2, LRRC59, PCK2, RPS26, RPL7L1, DYNLL1, DHX15, LDHA, HDHD5, TRA2B, MYH9, MYH14, MAP4, TUBB, PPP1R18, RPL36, TIA1, MRPS18A, HNRNPC, HEXIM1, DARS2, CDC5L, RBM15, EIF4E2, POLR2H, TRA2A, CEP55, CBX3, AGFG1, DDX6, CENPV, PFN2, TOP2A, EIF3D, WDR5, PEX14, LYZ, IPO4, HSPB1, ALDH18A1, HMMR, MYH10, MRGBP, AMOT, MTDH, CCT4, CORO2A, NOL9, SRRM2, TUBAL3, PRDX6, SRSF5, PAIP2, UCHL1, TUBG2, TXN, RBM8A, MCM6, RPS17, EIF4B, RTRAF, PSMD3, DYNLRB1, DNM2, WTAP, SLC25A13, HDAC2, TPM3, PDLIM2, CAAP1, PRPF8, MYCBP, MYO5A, SRSF6, MRPL24, NDUFS1, TP53, HELZ2, CALU, UQCR10, BRK1, THOC6, SSB, PABPC4, DDB1, POLR2I, CTNND1, SNRNP40, PTBP1, NUFIP2, ACIN1, GCG, FHL2, MRPL38, RBFOX2, FBL, PPIL4, IK, CETN3, IGF2BP1, NCBP1, NUMA1, RPL21, FUBP3, MRPS35, TRIM28, SSR1, PSMD2, ACAD11, LIN7C, RPL7A, SHMT2, MRPS12, COX5B, PFDN5, MPLKIP, MRPL46, EMD, ADAR, RADX, UBXN1, CKAP4, HADHB, CDC73, MRPL19
